Paper: PMC8558313
Gene lists read by software from the paper's tables and supplementary files (Rummagene). Names were converted to human gene symbols, whatever the organism studied; row order is not kept.

Column: fgene-12-768930.nxml--Factor
Caption: 4 RBPs exhibited a positive correlation with survival (p < 0.05) (Figure 3A and **Table 2**)  3 prognosis-associated hub RBPs identified by univariate and multivariate Cox regression analysisHRBICC1RNASE2GNL3LKHDRBS2WDR3MRPL38
Genes (7): RNASE2, HR, WDR3, KHDRBS2, GNL3L, BICC1, MRPL38
